Source: Rummagene, which extracts columns of genes from supplementary tables. Genes are given as human symbols even where the study used another organism, and not in the table's order.

Genes (7): IL10, IL15, IL17A, IL18, IL1B, IL7, MIF
Column: ar2481.nxml--Cytokine
Caption: Several cytokines have a direct effect on monocytes/macrophages in the context of RA (Table **1**)  Effects of cytokines on macrophages/monocytes during rheumatoid arthritisIL-1IL-7IL-10IL-15IL-17IL-18IL-32MIFTGFβTNFαType-I IFNs

Paper: PMC2592774
